Gene lists read by software from the paper's tables and supplementary files (Rummagene). Names were converted to human gene symbols, whatever the organism studied; row order is not kept.

Genes (6): CD14 CD34 CD44 NT5E PTPRC THY1
Column: main.nxml--Cell_surface_marker
Caption: after storage at 5 °C or 25 °C in LR-3T and LR-3T-5D (Table 4, **Table 5**)  Cell surface marker analysis of hADSCs before preservation and 24 hours after preservation in LR-3T-5D at 5°C or 25°CBefore preservationCD14CD34CD45HLA-DRCD44CD73CD90CD105

Paper: PMC6970134
